Paper: PMC9122932 (part 23 of 23)
Gene lists read by software from the paper's tables and supplementary files (Rummagene). Names were converted to human gene symbols, whatever the organism studied; row order is not kept.

Column: 41598_2022_12610_MOESM2_ESM.xlsx-Supplementary_Table_S14-Unnamed_132
Caption: of patients in the BKT cohort are shown in Table 1 and Supplementary Table **S1**  Supplementary Tables
Genes (45): PLEKHA5, ASB8, NAT8, MXRA5, USP48, TPX2, CPSF6, ATP5MG, CMPK1, TACO1, FAM32A, FBXL4, FYCO1, A1CF, YTHDF3, SOX12, ZNF253, DIPK2B, ZNF747, TLR7, SPOCK3, ACBD3, EXOC2, HSPB7, NID2, LZTS1, PAPSS2, UCHL5, MYL11, ZDHHC6, SMR3B, ROBO4, MTG1, MRPS16, QPRT, ELP3, SPATA7, VPREB3, KCNK5, MKRN2, TNIP2, ASXL2, EDA2R, TFR2, ITGB7

Column: 41598_2022_12610_MOESM2_ESM.xlsx-Supplementary_Table_S14-Unnamed_133
Caption: of patients in the BKT cohort are shown in Table 1 and Supplementary Table **S1**  Supplementary Tables
Genes (47): SIGLEC7, CLEC1A, IFT52, FTSJ3, ZPBP, TUBA8, STMN2, LILRA5, EPCIP, TLR8, EID1, INVS, PTCRA, XAF1, NXF3, HAAO, ALG5, ITK, MRPL11, DENND3, FHIP2B, PAPSS2, HAUS3, FCRL2, NDUFB11, ST8SIA3, NR1I3, MOXD1, IRAK3, FBXL5, C7orf25, PIAS4, UEVLD, KLHL11, MLXIPL, SULT4A1, SMARCAL1, TOR1AIP2, TM4SF4, MMRN2, LTB4R2, MTDH, ABCB11, NUP42, TAB2, CDC73, SOX30

Column: 41598_2022_12610_MOESM2_ESM.xlsx-Supplementary_Table_S14-Unnamed_134
Caption: of patients in the BKT cohort are shown in Table 1 and Supplementary Table **S1**  Supplementary Tables
Genes (46): BCL2L13, CREG1, BNC2, IMP3, KIF3A, SERPINA10, SAMD14, PCOLCE2, CIAO2B, SP7, ZNF710, OTUD7B, JAK3, HJURP, P2RY13, NCDN, KCNK12, PIGP, CLEC4E, TUBG2, RIC3, MRPS11, NR1I3, PLXND1, TAS2R38, GMPPA, TXLNA, FAM124B, IMP4, KERA, UBQLN3, PAPOLB, DEF8, FYCO1, NLGN1, NR1H4, CYTH4, FBXO31, RNF186, INTS15, TTR, SHC2, PDCD10, MRPS34, BFAR, METTL9

Column: 41598_2022_12610_MOESM2_ESM.xlsx-Supplementary_Table_S14-Unnamed_135
Caption: of patients in the BKT cohort are shown in Table 1 and Supplementary Table **S1**  Supplementary Tables
Genes (44): CCDC69, RPGRIP1, ABCA8, RASL12, CBX3, KANK3, ALG8, SPDYE6, MBTPS2, UPB1, FAM120A, TMEM59L, EDC3, NR1H4, L1TD1, SULF1, TCTN2, SAMD9, PTPN18, PDZRN3, STIMATE, UGT2B4, INTS11, PRDM8, GPRC5B, RNASEH1, PROZ, CHST12, SIGLEC9, INSL6, METTL5, IFT25, SEC61A1, ZNF529, SPATS2, GREM1, GMPR2, DDX50, SIX5, MUS81, TREM1, RIOX1, TBC1D3, GIMAP4

Column: 41598_2022_12610_MOESM2_ESM.xlsx-Supplementary_Table_S14-Unnamed_136
Caption: of patients in the BKT cohort are shown in Table 1 and Supplementary Table **S1**  Supplementary Tables
Genes (42): IL26, GNG13, RIN2, MGAT4A, NUP210, PTBP2, SRCIN1, SNED1, CBLL1, CDKN2AIP, TOR1B, CUEDC2, RNF167, TOLLIP, U2AF2, ANKRD1, ZNF394, UCHL5, ABCA8, MYCT1, ZMYM1, HERC6, ATP10B, RAX, PCDH12, SIGLEC9, TBC1D17, TULP4, UGT2B15, KLRB1, HAO1, TM4SF5, SLCO1B1, TNPO2, ANGPTL3, EXD2, CYP4F8, WBP11, BEST2, SLURP1, DPY19L4, TRPM3

Column: 41598_2022_12610_MOESM2_ESM.xlsx-Supplementary_Table_S14-Unnamed_137
Caption: of patients in the BKT cohort are shown in Table 1 and Supplementary Table **S1**  Supplementary Tables
Genes (43): TOR1AIP1, QPRT, BCL11A, PLXDC1, RBPJL, SRPX2, RWDD1, VSX1, SLCO1B3, MUS81, LPIN2, SNX19, TBC1D17, MOGAT2, SASH3, COQ2, ZBED5, ACSM5, MOCOS, CHST12, SLC17A3, URGCP, GPR132, CPAP, KLRD1, PIAS4, RBM41, COPS7A, RPF1, ST18, RRP1B, SPC25, UBD, SPSB3, ANKRD28, GORASP2, GABARAPL2, NETO2, TXNL4B, MED18, TMEM81, VIL1, METTL8

Column: 41598_2022_12610_MOESM2_ESM.xlsx-Supplementary_Table_S14-Unnamed_138
Caption: of patients in the BKT cohort are shown in Table 1 and Supplementary Table **S1**  Supplementary Tables
Genes (41): KLRF1, VENTX, SLCO1B1, PODNL1, ZBTB32, OLFML2B, WIPI1, CLCA4, NR1I3, LMBR1L, VTN, NEUROG2, SLC35H1, TM6SF1, COMMD8, MYCT1, IL19, DEFB126, SLC38A10, CNKSR2, RHOT1, SLC13A4, COMMD4, CIAO2B, AMOTL2, CREBZF, CENPN, WASHC3, SLC38A4, MCF2L, ADAMTS12, TMPRSS9, LTB4R2, PLVAP, EFEMP2, HAMP, THOC7, NPC1L1, MRPS27, CCDC40, IQGAP2

Column: 41598_2022_12610_MOESM2_ESM.xlsx-Supplementary_Table_S14-Unnamed_139
Caption: of patients in the BKT cohort are shown in Table 1 and Supplementary Table **S1**  Supplementary Tables
Genes (41): UBAP2, ARPC5L, IFT25, FXYD7, FSTL4, NEDD4L, SLC17A3, ADM2, ACOX2, DCTN4, KIFAP3, HIVEP3, ADI1, GREM1, ERGIC3, TRIM74, DCTN5, MYL7, CCDC198, ADAMTS12, OBSCN, INPP5E, CD209, THAP4, ASB6, TMEM140, NEUROD6, SMC5, GPKOW, ISCA1, HDHD5, CPA4, ANXA10, ARMC1, NR1H4, NPLOC4, KLRG1, ZMAT5, CRTAC1, OSGIN1, RNF11

Column: 41598_2022_12610_MOESM2_ESM.xlsx-Supplementary_Table_S14-Unnamed_140
Caption: of patients in the BKT cohort are shown in Table 1 and Supplementary Table **S1**  Supplementary Tables
Genes (41): KMO, MCOLN3, REEP1, EMCN, MYOZ3, KLHL7, BHMT2, SLC17A4, IL20RA, TRAPPC14, WDR11, PRDM8, NKIRAS2, AMZ2, G6PC3, HSPB7, STRA6, UBE2D4, TSSK6, ANKFY1, COPZ2, KLHL12, TDRD7, CPNE7, SLC25A32, SLC47A1, ZNF394, CEP55, ZNF335, DYNLRB1, KLRK1, IFT52, SV2C, ZCCHC4, CISD1, RLIG1, METAP1, A1CF, KLHL11, IQGAP2, CRB1

Column: 41598_2022_12610_MOESM2_ESM.xlsx-Supplementary_Table_S14-Unnamed_141
Caption: of patients in the BKT cohort are shown in Table 1 and Supplementary Table **S1**  Supplementary Tables
Genes (40): FAIM2, NSFL1C, KRI1, ADAMTS12, MLXIPL, PLA2G4C, USP40, RETREG1, CHMP4A, LAG3, METTL3, DAAM2, PGCKA1, SLC22A17, HIPK2, RPL13A, SLC25A13, RHOT2, ANXA10, DDX60, TULP4, SPO11, RASL11B, DHX32, TM2D1, WDR11, FBRS, SULT4A1, SPC25, ERGIC3, MYL12B, TUBG2, MYRIP, COMMD9, ASXL2, NGRN, AZIN1, ZNF548, INPP5K, CMPK1

Column: 41598_2022_12610_MOESM2_ESM.xlsx-Supplementary_Table_S14-Unnamed_142
Caption: of patients in the BKT cohort are shown in Table 1 and Supplementary Table **S1**  Supplementary Tables
Genes (40): MYT1L, PVRIG, IKZF4, RETN, KHDRBS2, KANK3, YIPF1, HSD17B6, SPSB3, GDAP1L1, GPR171, LRRC15, VANGL2, LCK, IL17B, MAGT1, UEVLD, RIN2, NUDT9, DOCK10, LRRN3, DACT1, INPP5E, ZFYVE26, SYNGR3, SLC30A10, STRN4, MBTPS2, RNF25, PCOLCE2, SEC23A, CD2AP, SPATA7, SOX18, PLXDC1, ACTR10, QPRT, AIPL1, SERPINA10, TRHDE

Column: 41598_2022_12610_MOESM2_ESM.xlsx-Supplementary_Table_S14-Unnamed_143
Caption: of patients in the BKT cohort are shown in Table 1 and Supplementary Table **S1**  Supplementary Tables
Genes (39): LCP2, CENPN, CIAPIN1, ANKFY1, FYCO1, CHD8, PILRA, TRPV2, TAGLN3, NSD3, PYHIN1, ROBO4, HJURP, PRRC1, UPB1, SHISA6, KLF15, UBD, TMED9, ADO, EFEMP2, ARHGAP26, EID1, LRRC49, TBC1D13, IL17RB, BIN3, NXF3, GNMT, BHMT2, TBX21, SKAP1, RIGI, TUT1, CAMKV, DENND1A, SLC24A2, MMP25, NUP54

Column: 41598_2022_12610_MOESM2_ESM.xlsx-Supplementary_Table_S14-Unnamed_144
Caption: of patients in the BKT cohort are shown in Table 1 and Supplementary Table **S1**  Supplementary Tables
Genes (38): GPR173, CA14, CLEC4A, NCR3, NKAIN1, HAO1, SCARA3, LILRA1, TDP1, FSTL4, GPN2, FN3K, ASCC1, ATXN10, ZNF117, MYRIP, DEF8, CYSLTR2, PCTP, SLC38A10, NDUFB11, TFAP2E, SUSD4, AHCTF1, GCC1, MRPS15, ANGPTL3, PCDHGB5, ZNF580, VNN1, ACD, ERGIC3, SLCO1B1, OGDHL, CNIH4, SENP5, CREBZF, ZMAT5

Column: 41598_2022_12610_MOESM2_ESM.xlsx-Supplementary_Table_S14-Unnamed_145
Caption: of patients in the BKT cohort are shown in Table 1 and Supplementary Table **S1**  Supplementary Tables
Genes (39): CLEC4E, GPN2, LILRB1, TMEM176B, PVRIG, MXRA8, RASIP1, IL26, SLC7A11, PCOLCE2, RPL36, EPCIP, GTF2H5, RC3H2, ZNF335, SLC26A1, TKTL1, BEX1, KRI1, BTBD8, PCDHGA1, CPA4, OBI1, CCDC85C, GMPPA, ODR4, LRRC15, DPEP2, METTL9, DBR1, MYOZ2, NAT8, ZBTB18, MMS19, CYP4F12, ANKRD34C, SEMA6A, ACSM5, CORO7

Column: 41598_2022_12610_MOESM2_ESM.xlsx-Supplementary_Table_S14-Unnamed_146
Caption: of patients in the BKT cohort are shown in Table 1 and Supplementary Table **S1**  Supplementary Tables
Genes (35): SEC61A1, AHCTF1, SLC22A7, FBXO31, FBXO22, CABP5, GMIP, TM4SF5, PRKD3, SHC3, TMEM198, ZNF668, AVPI1, ZMAT4, DHX29, ZNF395, CHCHD3, ZDHHC4, GNMT, ARL8B, RNF25, CYSLTR2, CENPN, PID1, ACSL6, AGMAT, PRRC1, DEF8, NOL12, TLR7, MS4A6A, LILRB2, PRMT8, A1CF, SYTL2

Column: 41598_2022_12610_MOESM2_ESM.xlsx-Supplementary_Table_S14-Unnamed_147
Caption: of patients in the BKT cohort are shown in Table 1 and Supplementary Table **S1**  Supplementary Tables
Genes (36): ZNF432, SENP5, ZDHHC3, KLHL7, LILRB3, TMED9, GSDMD, INVS, WDR13, TMPRSS9, ANGPTL3, FAM120C, SEZ6L, IFIT5, RTP4, MIA2, ATP8B4, SLC38A4, MTMR14, INTS11, ZNF654, DNAJC12, AMZ2, PNMA8A, FXYD6, SERPINA10, PAPSS2, KCMF1, DIPK2B, POMT2, SLC27A5, VN1R1, VASH2, C19orf73, PAPOLG, ZZZ3

Column: 41598_2022_12610_MOESM2_ESM.xlsx-Supplementary_Table_S14-Unnamed_148
Caption: of patients in the BKT cohort are shown in Table 1 and Supplementary Table **S1**  Supplementary Tables
Genes (35): HAO2, UFSP2, ZNF696, KRTAP1-3, ZNF669, TRIM67, SPC25, CCDC198, TBC1D22B, SLC27A2, QPCT, ASPN, SLC4A5, RBMXL2, ANKS1B, NRBF2, ATG3, IFIH1, ZDHHC4, PPA2, RHOF, TIPRL, KRI1, FAM174C, SLCO1B3, ZNF488, FZR1, RGN, VANGL1, IRAG2, SMPX, SEC14L4, TLR8, ANO2, TUT1

Column: 41598_2022_12610_MOESM2_ESM.xlsx-Supplementary_Table_S14-Unnamed_149
Caption: of patients in the BKT cohort are shown in Table 1 and Supplementary Table **S1**  Supplementary Tables
Genes (34): LST1, AHNAK, SERP1, SHQ1, ARPC5L, OLFML3, RAB17, MRPL9, GTF2H5, SLC47A1, PCDH11Y, IKZF4, COL5A3, HCFC1R1, TMBIM4, PGAP1, ZWILCH, NR1I3, SLC39A6, SLC24A2, GPRC5D, TRIM74, CADM3, UCHL5, ZNF587, PIPOX, SLC7A9, FBXL12, PLXDC1, LRTM1, MFN1, MUS81, TMEM176B, ADAMDEC1

Column: 41598_2022_12610_MOESM2_ESM.xlsx-Supplementary_Table_S14-Unnamed_150
Caption: of patients in the BKT cohort are shown in Table 1 and Supplementary Table **S1**  Supplementary Tables
Genes (33): PRODH2, DALRD3, TSSK6, PRX, TMED7, MMP25, SAMHD1, CCDC198, NGLY1, SEPHS2, NR1H4, HAO1, SULT4A1, CIAO2B, P2RY13, WDR82, GNPTAB, INTS15, MMADHC, LTA, SNX10, SCYL2, SLC12A5, IMP4, TSEN34, TMEM39B, ZNF606, PGCKA1, RCN3, SLC38A7, MTDH, BMP10, SPATS2

Column: 41598_2022_12610_MOESM2_ESM.xlsx-Supplementary_Table_S14-Unnamed_151
Caption: of patients in the BKT cohort are shown in Table 1 and Supplementary Table **S1**  Supplementary Tables
Genes (33): SLC17A2, CELA2B, ADI1, EXD2, ZNF614, PNMA3, MBOAT7, MRPS15, SLC35D1, TRAF3IP3, PRPF19, DDA1, UFSP2, DNM3, HSPB6, TUBB2B, LTB, PCTP, GAPDHS, GLT8D1, TREM1, SLC30A10, KLHL1, TMPRSS5, IFT25, A1CF, PVRIG, ACSM5, FKBP10, ACTR8, LRRC20, CHFR, DNASE2B

Column: 41598_2022_12610_MOESM2_ESM.xlsx-Supplementary_Table_S14-Unnamed_152
Caption: of patients in the BKT cohort are shown in Table 1 and Supplementary Table **S1**  Supplementary Tables
Genes (33): PPP4R2, NPFFR1, IL17RB, ABCA8, RIN2, ZNF430, SFXN1, VANGL2, PIPOX, FOXD3, ACD, WBP11, NDRG4, PCDHA5, KCNK13, GALNT8, SLC38A4, CLSTN2, CHST12, QRSL1, C1orf35, LY9, NGRN, CARS2, PDZRN4, SLC38A1, MRPS18B, EXOC1, ARHGAP24, KIRREL1, ALX4, DCTPP1, HAAO

Column: 41598_2022_12610_MOESM2_ESM.xlsx-Supplementary_Table_S14-Unnamed_153
Caption: of patients in the BKT cohort are shown in Table 1 and Supplementary Table **S1**  Supplementary Tables
Genes (33): CALY, DOK3, HAO1, BLTP1, XYLT1, RIPOR1, KCNV2, SPATA7, TMEM176A, CMPK1, IRGC, METTL5, GPRC5C, REEP1, MEFV, YEATS2, C5orf15, RBM41, CDH19, LMBR1L, RSAD2, FYCO1, CLUL1, BHMT2, ZSCAN16, CD244, IMPACT, NPVF, OGDHL, PVRIG, NCR3, UBD, XPNPEP3

Column: 41598_2022_12610_MOESM2_ESM.xlsx-Supplementary_Table_S14-Unnamed_154
Caption: of patients in the BKT cohort are shown in Table 1 and Supplementary Table **S1**  Supplementary Tables
Genes (33): ZIC1, MMP19, BBLN, PANK2, ZNF385D, SEMA4G, GCC1, UBAP2, RHOT2, NOP10, CSNK1G1, DPEP3, RPGRIP1, ZNF668, APOM, TBC1D16, ICOS, RHOT1, DIPK2B, PSORS1C2, LTB4R2, MIOS, SLCO1B1, TAS2R14, GNMT, ZNF34, TRIB2, ACSM5, PCDH17, GLT8D1, ADIPOR2, CCR2, OLFML3

Column: 41598_2022_12610_MOESM2_ESM.xlsx-Supplementary_Table_S14-Unnamed_155
Caption: of patients in the BKT cohort are shown in Table 1 and Supplementary Table **S1**  Supplementary Tables
Genes (32): R3HCC1, TRA2A, STMN4, UGGT1, ASB9, CISD1, GLT8D2, NPLOC4, HIF1AN, ZNF213, FBXO11, CAMK1G, PDE11A, OSTM1, MIER2, GPR135, TMEM165, CORO7, CYP4F12, GEMIN7, SASH3, GOLIM4, ANGEL2, SLC38A4, MMP25, GBA3, SDR39U1, ANGPTL3, CEP76, ATP8B4, ARMC7, SLC17A3

Column: 41598_2022_12610_MOESM2_ESM.xlsx-Supplementary_Table_S14-Unnamed_156
Caption: of patients in the BKT cohort are shown in Table 1 and Supplementary Table **S1**  Supplementary Tables
Genes (32): METTL3, UBIAD1, RCN3, SLCO1B3, DENND1A, SRPRB, ZMYM1, ZBTB18, MMRN2, PRUNE2, ABCG5, ASPM, IQGAP2, ZNF484, MNDA, GPR63, TMEM176A, SLC25A32, SPG11, SLC43A3, RC3H2, WDR11, SLC41A3, AGMAT, KCNMB4, SPSB3, ZNF446, PDIA2, MRPS7, SLC12A8, KLHL9, GSDMD

Column: 41598_2022_12610_MOESM2_ESM.xlsx-Supplementary_Table_S14-Unnamed_157
Caption: of patients in the BKT cohort are shown in Table 1 and Supplementary Table **S1**  Supplementary Tables
Genes (32): NACA2, GPR132, MS4A6A, VANGL1, ALPK3, MYO15A, SYNPO2L, ZNF395, ZNF276, FERMT2, PCLO, INPP5E, GPR107, MYL7, CYP3A43, NSFL1C, MUS81, USP48, CREB3L1, ALDH8A1, ATP6V0A4, STMN4, PHACTR1, NPC1L1, PEX26, YIPF4, SLC30A10, COMMD8, WDR41, THAP10, FAM124B, ATF7IP2

Column: 41598_2022_12610_MOESM2_ESM.xlsx-Supplementary_Table_S14-Unnamed_158
Caption: of patients in the BKT cohort are shown in Table 1 and Supplementary Table **S1**  Supplementary Tables
Genes (30): HOPX, APOM, UBQLN2, TFDP3, TRPM8, IARS2, ZNF432, MIA2, AGGF1, CHRDL1, MYO1F, NDUFAF4, ARPC5L, SLC7A9, CDON, PANK2, MAGEF1, ZNF749, LRRC19, OSBPL7, IFT46, WDR82, CIAPIN1, SYT13, KLHL26, DHX57, HAMP, RETN, EDC3, A1CF

Column: 41598_2022_12610_MOESM2_ESM.xlsx-Supplementary_Table_S14-Unnamed_159
Caption: of patients in the BKT cohort are shown in Table 1 and Supplementary Table **S1**  Supplementary Tables
Genes (29): PLSCR4, GLOD4, SLC38A10, UGT2A3, ENOPH1, ZNF48, PI15, MRFAP1L1, MLXIPL, NCF2, ANXA10, MYCT1, DENND1A, SEC14L4, OLAH, MIIP, SPTBN5, SLC38A1, CEP55, ZNF471, RUFY1, GALNT14, TRIM9, LYPD1, SCG3, EXOC1, MTDH, ACBD3, BMERB1

Column: 41598_2022_12610_MOESM2_ESM.xlsx-Supplementary_Table_S14-Unnamed_160
Caption: of patients in the BKT cohort are shown in Table 1 and Supplementary Table **S1**  Supplementary Tables
Genes (28): SPATA7, SPSB3, ATF5, NSUN3, FCF1, DDX25, ASXL2, ZCCHC24, CCDC90B, MS4A4A, DNAJC22, LIN28A, SRPRB, AGMAT, GFOD2, TCEAL2, ZNF682, PCTP, ACTR8, SERPINA10, GBA3, KLC2, PIKFYVE, ZNF587, ULBP1, LAP3, DNAJC24, NCF4

Column: 41598_2022_12610_MOESM2_ESM.xlsx-Supplementary_Table_S14-Unnamed_161
Caption: of patients in the BKT cohort are shown in Table 1 and Supplementary Table **S1**  Supplementary Tables
Genes (28): ZNF629, SLC45A2, ACTR10, SFXN1, AMOTL2, ZNF276, ZNF428, ZBBX, SHISA6, EDA2R, BICC1, INHBE, DPEP2, GLT8D1, NME7, DCXR, NCKAP1L, UEVLD, FN3K, HIPK1, MMP25, COPS4, C1orf216, ABCG5, CUX2, SPATS2, URM1, TUBB1

Column: 41598_2022_12610_MOESM2_ESM.xlsx-Supplementary_Table_S14-Unnamed_162
Caption: of patients in the BKT cohort are shown in Table 1 and Supplementary Table **S1**  Supplementary Tables
Genes (26): FRMD8, TRAPPC9, MS4A6A, EMID1, NCR3, PWWP2A, QPRT, HKDC1, SLCO1C1, CCDC90B, YIPF2, MOSPD3, DNAH7, RERGL, JMJD1C, RSL24D1, RUNDC3B, UBE2Z, HJURP, SPOCK3, LEF1, ALDH8A1, UPB1, ZFP69B, IRGC, PYHIN1

Column: 41598_2022_12610_MOESM2_ESM.xlsx-Supplementary_Table_S14-Unnamed_163
Caption: of patients in the BKT cohort are shown in Table 1 and Supplementary Table **S1**  Supplementary Tables
Genes (26): PAQR3, TRPM8, SPPL2B, LILRA5, FCRL2, IFT46, IL26, HERC5, ZNF707, MTG1, NECAP2, BHMT2, WDR13, L2HGDH, RAB11FIP1, ST8SIA3, CDC40, TIPRL, MTMR14, TNIP2, ASB8, GPR85, HAO1, NCR3, MRPL17, OSBPL7

Column: 41598_2022_12610_MOESM2_ESM.xlsx-Supplementary_Table_S14-Unnamed_164
Caption: of patients in the BKT cohort are shown in Table 1 and Supplementary Table **S1**  Supplementary Tables
Genes (25): PTCRA, ELOVL1, CCR2, PKNOX2, MYRIP, ATG3, TSGA10, OGFOD2, COL18A1, EIF3L, NKG7, ZNF710, PIGP, CENPN, OTUD7B, STIMATE, ACSM5, MRFAP1L1, OPA3, FTSJ3, PRX, UGT2A3, PLA1A, ZNF675, DDX4

Column: 41598_2022_12610_MOESM2_ESM.xlsx-Supplementary_Table_S14-Unnamed_165
Caption: of patients in the BKT cohort are shown in Table 1 and Supplementary Table **S1**  Supplementary Tables
Genes (23): PBK, GPRC5B, SPATS2, PID1, ZNF471, DNAJC24, USP12, CCR2, TMX1, LMAN1L, MAGEL2, EDA2R, AGMAT, LRRC3, TRPV2, LBH, AHNAK, TET3, ACBD3, PCOLCE2, SAMD14, NR4A3, RWDD1

Column: 41598_2022_12610_MOESM2_ESM.xlsx-Supplementary_Table_S14-Unnamed_166
Caption: of patients in the BKT cohort are shown in Table 1 and Supplementary Table **S1**  Supplementary Tables
Genes (21): TRMT112, TSEN34, C21orf91, RIPOR1, KLHL7, CCDC90B, CRISPLD2, SLC38A4, KCTD13, SLCO5A1, NRIP2, ZDHHC24, ZNF428, EFHD1, RIC8A, GNG13, MRPL40, GNMT, ALG9, DNAJC28, P2RY13

Column: 41598_2022_12610_MOESM2_ESM.xlsx-Supplementary_Table_S14-Unnamed_167
Caption: of patients in the BKT cohort are shown in Table 1 and Supplementary Table **S1**  Supplementary Tables
Genes (21): BCL11A, KANK3, GUF1, SPATS2, COG7, SPC25, ANGPTL3, CREB3L1, PDCD1LG2, PYHIN1, MBOAT7, SLC47A1, NETO2, PLEKHA5, ZNF493, ACSM5, MUL1, CMPK1, ZFAND3, CSPP1, INHBE

Column: 41598_2022_12610_MOESM2_ESM.xlsx-Supplementary_Table_S14-Unnamed_168
Caption: of patients in the BKT cohort are shown in Table 1 and Supplementary Table **S1**  Supplementary Tables
Genes (18): MED25, TM6SF1, SLCO1B3, CARS2, PGCKA1, RUNDC3B, HIVEP3, PDE4B, PKNOX2, ETAA1, CDHR1, ZNF549, TIMM50, UBA5, ZFTA, PDPR, DIPK2B, SPATA6

Column: 41598_2022_12610_MOESM2_ESM.xlsx-Supplementary_Table_S14-Unnamed_169
Caption: of patients in the BKT cohort are shown in Table 1 and Supplementary Table **S1**  Supplementary Tables
Genes (17): DOK3, SLC35C1, EGLN1, ATP6V0E2, HJURP, GIMAP6, GEMIN7, SLC25A28, GATAD2A, TBC1D16, IKZF4, PIK3IP1, NEUROG2, XPNPEP3, FXYD7, YIPF2, TMEM176B

Column: 41598_2022_12610_MOESM2_ESM.xlsx-Supplementary_Table_S14-Unnamed_170
Caption: of patients in the BKT cohort are shown in Table 1 and Supplementary Table **S1**  Supplementary Tables
Genes (17): CUEDC2, XAF1, ZNF428, GSDMD, IL20RA, DNAH3, ACBD3, MMP25, PILRA, SLC30A10, ADPGK, CADM4, PANK2, CCNP, SNX10, MRPL20, NUCKS1

Column: 41598_2022_12610_MOESM2_ESM.xlsx-Supplementary_Table_S14-Unnamed_171
Caption: of patients in the BKT cohort are shown in Table 1 and Supplementary Table **S1**  Supplementary Tables
Genes (16): RAB40A, A1CF, BNC2, MPIG6B, MMRN2, ACD, RETREG1, MAGT1, IL17RB, IL26, FBXO11, DDA1, TTC23, FHIP2B, PLA2G7, SMU1

Column: 41598_2022_12610_MOESM2_ESM.xlsx-Supplementary_Table_S14-Unnamed_172
Caption: of patients in the BKT cohort are shown in Table 1 and Supplementary Table **S1**  Supplementary Tables
Genes (15): FAM124B, IMP3, RAB20, LRRN3, PLEK, SPG11, DOT1L, SERPINA10, TSEN34, TEX12, CEACAM21, PVRIG, DCLRE1B, FAM76A, SAMD9

Column: 41598_2022_12610_MOESM2_ESM.xlsx-Supplementary_Table_S14-Unnamed_173
Caption: of patients in the BKT cohort are shown in Table 1 and Supplementary Table **S1**  Supplementary Tables
Genes (16): ZFTA, OGDHL, MTDH, ATXN7L1, PNOC, ZNF668, RPP25, EDC3, LRRC49, FTO, C11orf16, LIN7C, MRPS11, LILRA5, HSD17B11, TASL

Column: 41598_2022_12610_MOESM2_ESM.xlsx-Supplementary_Table_S14-Unnamed_174
Caption: of patients in the BKT cohort are shown in Table 1 and Supplementary Table **S1**  Supplementary Tables
Genes (15): POU2F2, TSLIG2, MEPE, SLC38A10, ANKRD34C, TMEM41B, CDV3, HAO2, SUSD4, YIPF2, HERC6, CYP4F11, DHX57, MYCT1, ATP8B4

Column: 41598_2022_12610_MOESM2_ESM.xlsx-Supplementary_Table_S14-Unnamed_175
Caption: of patients in the BKT cohort are shown in Table 1 and Supplementary Table **S1**  Supplementary Tables
Genes (14): FTO, URM1, SIX5, SPAG16, SLC25A32, ZNF426, SLC17A6, PRF1, PIPOX, CISD1, CDKN2AIP, GREM2, SLC38A10, MOCOS

Column: 41598_2022_12610_MOESM2_ESM.xlsx-Supplementary_Table_S14-Unnamed_176
Caption: of patients in the BKT cohort are shown in Table 1 and Supplementary Table **S1**  Supplementary Tables
Genes (14): ALDH8A1, HAO1, WIPI1, PALB2, VANGL1, R3HCC1, CASS4, AMBRA1, PODNL1, FRMD8, UBXN2B, BEX1, PTGDR, SPAG16

Column: 41598_2022_12610_MOESM2_ESM.xlsx-Supplementary_Table_S14-Unnamed_177
Caption: of patients in the BKT cohort are shown in Table 1 and Supplementary Table **S1**  Supplementary Tables
Genes (13): TMEM140, MIA3, RETREG1, OSGEP, PRMT8, TBC1D17, SLC61A1, HIPK1, HDAC11, FTSJ3, PTPN7, CYP4F12, CD177

Column: 41598_2022_12610_MOESM2_ESM.xlsx-Supplementary_Table_S14-Unnamed_178
Caption: of patients in the BKT cohort are shown in Table 1 and Supplementary Table **S1**  Supplementary Tables
Genes (14): ACSM5, CCDC102B, ZNF668, INTS8, MTDH, MCOLN3, TOR1AIP2, MYOZ1, DNAJC12, RNF208, TCEAL4, COLEC11, PTPRC, YTHDF3

Column: 41598_2022_12610_MOESM2_ESM.xlsx-Supplementary_Table_S14-Unnamed_179
Caption: of patients in the BKT cohort are shown in Table 1 and Supplementary Table **S1**  Supplementary Tables
Genes (13): LILRA5, SAMD14, HPSE2, SLC35E1, KBTBD4, METTL8, SLC38A4, ADM2, PTPRCAP, ACTR8, ANKS1B, GRTP1, DDX60

Column: 41598_2022_12610_MOESM2_ESM.xlsx-Supplementary_Table_S14-Unnamed_180
Caption: of patients in the BKT cohort are shown in Table 1 and Supplementary Table **S1**  Supplementary Tables
Genes (12): NEUROD6, SVEP1, CCR2, AGMAT, SENP5, C10orf88, SLC47A1, EXOC2, DOCK10, PLXDC1, PVRIG, SFXN1

Column: 41598_2022_12610_MOESM2_ESM.xlsx-Supplementary_Table_S14-Unnamed_181
Caption: of patients in the BKT cohort are shown in Table 1 and Supplementary Table **S1**  Supplementary Tables
Genes (12): ELSPBP1, ATF7IP2, NETO2, PYHIN1, PCID2, ZDHHC24, BIN3, NCR3, UBXN6, MYO19, TTYH1, TMEM176A

Column: 41598_2022_12610_MOESM2_ESM.xlsx-Supplementary_Table_S14-Unnamed_182
Caption: of patients in the BKT cohort are shown in Table 1 and Supplementary Table **S1**  Supplementary Tables
Genes (12): SLC12A5, SLC30A10, RUFY1, ZC3H15, DYNLRB1, RASGRP2, NPVF, TIPRL, COL18A1, TM2D1, CYSLTR2, KANK3

Column: 41598_2022_12610_MOESM2_ESM.xlsx-Supplementary_Table_S14-Unnamed_183
Caption: of patients in the BKT cohort are shown in Table 1 and Supplementary Table **S1**  Supplementary Tables
Genes (12): INTS5, TM2D1, FBRS, TSSK1B, STIMATE, SEMA6A, RGS1, UNC45A, KLHL1, APOM, TIPRL, CFHR5

Column: 41598_2022_12610_MOESM2_ESM.xlsx-Supplementary_Table_S14-Unnamed_184
Caption: of patients in the BKT cohort are shown in Table 1 and Supplementary Table **S1**  Supplementary Tables
Genes (11): NKRF, IL17RC, COG7, KRTAP1-1, CCR2, GBA3, NDRG4, RHOG, MRPS15, AVPI1, INHBE

Column: 41598_2022_12610_MOESM2_ESM.xlsx-Supplementary_Table_S14-Unnamed_185
Caption: of patients in the BKT cohort are shown in Table 1 and Supplementary Table **S1**  Supplementary Tables
Genes (10): PBLD, TM2D1, REEP1, RNASE2, TRIM48, TBC1D16, MIA2, PCNP, TEX261, BCAN

Column: 41598_2022_12610_MOESM2_ESM.xlsx-Supplementary_Table_S14-Unnamed_186
Caption: of patients in the BKT cohort are shown in Table 1 and Supplementary Table **S1**  Supplementary Tables
Genes (10): THAP11, ADM2, FAM184A, RORA, HSPB6, SEC14L4, RTP4, ABCG5, ACTR8, LRRC15

Column: 41598_2022_12610_MOESM2_ESM.xlsx-Supplementary_Table_S14-Unnamed_187
Caption: of patients in the BKT cohort are shown in Table 1 and Supplementary Table **S1**  Supplementary Tables
Genes (8): PRRC1, SLC38A10, ZNF385D, TRPM3, ZDHHC6, RSAD2, IFIH1, ALDH8A1

Column: 41598_2022_12610_MOESM2_ESM.xlsx-Supplementary_Table_S14-Unnamed_188
Caption: of patients in the BKT cohort are shown in Table 1 and Supplementary Table **S1**  Supplementary Tables
Genes (9): MYL6B, TRPM8, MRPL11, ZNF358, POPDC3, RUNX3, MAP9, PRRC1, ZKSCAN3

Column: 41598_2022_12610_MOESM2_ESM.xlsx-Supplementary_Table_S14-Unnamed_189
Caption: of patients in the BKT cohort are shown in Table 1 and Supplementary Table **S1**  Supplementary Tables
Genes (8): ACD, CEP76, MYL6B, SLCO5A1, S100A12, ZNF358, RAB17, ECHDC3

Column: 41598_2022_12610_MOESM2_ESM.xlsx-Supplementary_Table_S14-Unnamed_190
Caption: of patients in the BKT cohort are shown in Table 1 and Supplementary Table **S1**  Supplementary Tables
Genes (9): YTHDF3, S1PR4, SIX5, SLC5A12, UGT2A3, MRPL44, SPACA1, GNPTAB, GPR63

Column: 41598_2022_12610_MOESM2_ESM.xlsx-Supplementary_Table_S14-Unnamed_191
Caption: of patients in the BKT cohort are shown in Table 1 and Supplementary Table **S1**  Supplementary Tables
Genes (8): APOL6, SAMD3, AGMAT, DPY19L4, CCDC70, MRPS34, STMN4, NPHP4

Column: 41598_2022_12610_MOESM2_ESM.xlsx-Supplementary_Table_S14-Unnamed_192
Caption: of patients in the BKT cohort are shown in Table 1 and Supplementary Table **S1**  Supplementary Tables
Genes (8): BRIP1, PPIL6, HOPX, DDX50, TMPRSS5, SAMSN1, INHBE, C6orf120

Column: 41598_2022_12610_MOESM2_ESM.xlsx-Supplementary_Table_S14-Unnamed_193
Caption: of patients in the BKT cohort are shown in Table 1 and Supplementary Table **S1**  Supplementary Tables
Genes (8): DPY19L4, RUNDC3B, SPAG16, GTF2H5, TRIM9, SASH3, MYLK3, APOLD1

Column: 41598_2022_12610_MOESM2_ESM.xlsx-Supplementary_Table_S14-Unnamed_194
Caption: of patients in the BKT cohort are shown in Table 1 and Supplementary Table **S1**  Supplementary Tables
Genes (6): ARHGAP24, SELPLG, ATXN3L, CBLL1, IQCK, CTRB2

Column: 41598_2022_12610_MOESM2_ESM.xlsx-Supplementary_Table_S14-Unnamed_195
Caption: of patients in the BKT cohort are shown in Table 1 and Supplementary Table **S1**  Supplementary Tables
Genes (5): ZXDB, RSAD2, SERPINB9, RALYL, RPF1

Column: 41598_2022_12610_MOESM2_ESM.xlsx-Supplementary_Table_S14-Unnamed_196
Caption: of patients in the BKT cohort are shown in Table 1 and Supplementary Table **S1**  Supplementary Tables
Genes (5): KRT24, TCEAL2, SIGLEC1, THOC7, TBC1D16

Column: 41598_2022_12610_MOESM2_ESM.xlsx-Supplementary_Table_S14-Unnamed_197
Caption: of patients in the BKT cohort are shown in Table 1 and Supplementary Table **S1**  Supplementary Tables
Genes (5): ASB9, SLAMF1, KHDRBS2, THSD7A, GRPEL1

Column: 41598_2022_12610_MOESM2_ESM.xlsx-Supplementary_Table_S14-Unnamed_198
Caption: of patients in the BKT cohort are shown in Table 1 and Supplementary Table **S1**  Supplementary Tables
Genes (5): ISCA1, SLAMF8, LPCAT4, GATC, PYHIN1
